Paper: PMC2745517
Source: Rummagene, which extracts columns of genes from supplementary tables. Genes are given as human symbols even where the study used another organism, and not in the table's order.

Column: v1.xml-Table_1-number_of_tumors_with_gene_amplification
Genes (17): POLD3, MYC, ASPH, TBL1XR1, NCALD, BRD4, ERBB2, CCND1, FGFR1, IRAK4, EGFR, CCND2, PRDM1, TLK2, FGFR2, IRX2, PIK3CA
